Paper: PMC10636196
Source: Rummagene, which extracts columns of genes from supplementary tables. Genes are given as human symbols even where the study used another organism, and not in the table's order.

Column: 41598_2023_Article_46590.nxml--GENE
Caption: linear conversion of RNA to cDNA with High Capacity RNA-to-cDNA Master Mix (Catalog number: **4**)  Primers used in the qPCR analysisTJP1ATP1A1CX43VIMACTB
Genes (5): TJP1 ACTB GJA1 ATP1A1 VIM
